Paper: PMC6794883 (part 1 of 2)
Source: Rummagene, which extracts columns of genes from supplementary tables. Genes are given as human symbols even where the study used another organism, and not in the table's order.

Column: 12864_2019_6116_MOESM2_ESM.xlsx-IMPre_VS_IMAd-Unnamed_2
Caption: we examined the expression level of genes in preadipocytes and adipocytes. A total of **2**  Additional file 2: Table S2. DEMs among four groups
Genes (1992): A4GALT AAGAB ABCA1 ABCA5 ABCB11 ABCC3 ABCC9 ABCG1 ABHD12 ABHD14B ABHD5 ABI2 ABLIM2 ACACB ACAD11 ACAT1 ACAT2 ACBD7 ACE ACE2 ACER3 ACKR4 ACO2 ACOD1 ACOT13 ACOX2 ACSBG2 ACSF2 ACSL1 ACTB ACTC1 ACTG2 ACTL6A ACTN1 ACTN2 ACTN4 ACTR2 ACTR3 ACVR1 ACVR1B ACVR1C ACVRL1 ADAM19 ADAM22 ADAM23 ADAMTS1 ADAMTS13 ADAMTS14 ADAMTS15 ADAMTS17 ADAMTS19 ADAMTS20 ADAMTS5 ADAMTS9 ADAMTSL2 ADAMTSL5 ADAT1 ADCY2 ADCY5 ADCY7 ADCY8 ADGRA2 ADGRD1 ADGRD2 ADGRG6 ADGRL2 ADK ADORA1 ADPRH ADRA1B ADRB2 ADRM1 AEBP1 AFAP1 AFAP1L2 AFDN AFTPH AGPAT2 AGTR1 AGTRAP AHDC1 AIG1 AJM1 AKAP12 AKAP5 AKAP6 AKR1B1 ALAS1 ALDH1A3 ALDH6A1 ALG6 ALS2CL ALYREF AMDHD1 AMER3 AMIGO2 AMPD1 ANGPT1 ANGPT2 ANK3 ANKEF1 ANKRD1 ANKRD29 ANKRD52 ANKS6 ANO1 ANO2 ANO5 ANO6 ANTKMT ANTXR1 ANXA11 ANXA2 ANXA4 ANXA5 ANXA6 AP3M2 AP3S1 AP4S1 APBB2 APC APC2 APCDD1 APCDD1L APOA1 APOA4 APOA5 APOBEC2 APOD APP AQP9 ARAP2 ARFGEF3 ARGLU1 ARHGAP20 ARHGEF11 ARHGEF39 ARHGEF4 ARID5B ARL6 ARMH3 ARNT ARPC1A ARPC1B ARPC2 ARRDC3 ARRDC4 ARSI ARVCF ASAP2 ASB2 ASB5 ASIC1 ASIC4 ASMTL ASNS ASPN ATF3 ATG2B ATG4A ATIC ATOH8 ATOSA ATP1B1 ATP2B2 ATP2B4 ATP2C2 ATP5F1B ATP5F1C ATP6AP1 ATP6AP2 ATP6V0A1 ATP6V0A4 ATP6V0D2 ATP6V1A ATP6V1G3 ATP9A ATXN1 ATXN2 ATXN7 B4GALNT4 B4GALT4 BACE2 BAG5 BATF3 BBOX1 BCAS3 BCL2 BCLAF1 BCORL1 BDKRB1 BDNF BEAN1 BICRAL BLOC1S2 BMF BMP4 BMPER BMPR1A BMPR2 BNC2 BNIP3 BOK BPTF BRCA2 BRINP3 BSG BTBD10 BUB3 C10orf71 C11orf87 C11orf96 C12orf57 C12orf75 C1QTNF12 C1QTNF6 C1S C1orf198 C3 C5 C6 C6orf62 C7 CA2 CA9 CACFD1 CACNA1C CACNA1H CACNA2D1 CACNG7 CADM1 CALCR CALD1 CALR CAMK1D CAMK1G CAMK2A CAMKK1 CAMKV CAMSAP2 CAPN13 CAPN14 CAPN6 CAPZA1 CAPZA2 CAPZB CARD11 CARMIL1 CASC3 CASP8AP2 CASQ2 CASS4 CASTOR1 CAT CAVIN4 CBFA2T3 CBFB CBX5 CC2D2A CCDC171 CCDC3 CCDC85A CCK CCL20 CCN2 CCN4 CCN5 CCND3 CCNE2 CCNL1 CCNL2 CCT4 CCT8 CD109 CD82 CD9 CD93 CDC42BPB CDC42EP3 CDC42EP4 CDCA3 CDCA7 CDH11 CDH2 CDH6 CDH7 CDIN1 CDK14 CDK15 CDK18 CDK6 CDKL2 CDKN1B CDON CDS2 CEBPD CECR2 CELF2 CELSR1 CENPK CENPX CEP170 CEP78 CEP95 CERS6 CERT1 CFAP100 CH25H CHAC1 CHAD CHADL CHCHD6 CHCHD7 CHD4 CHGA CHL1 CHMP4C CHN2 CHRDL2 CHST10 CHST11 CHST13 CHST15 CHSY1 CHTF8 CIAPIN1 CIDEA CIDEC CILP CIP2A CIRBP CISD1 CITED4 CKAP4 CKB CLCN4 CLCN6 CLEC3A CLIC3 CLMP CLU CMKLR2 CMTM7 CMTR2 CNGB1 CNKSR2 CNN1 CNN2 CNN3 CNNM2 CNOT2 CNP CNR1 CNTN2 CNTN4 CNTNAP5 CNTRL COBL COBLL1 COCH COG1 COG6 COG7 COL12A1 COL3A1 COL4A6 COL5A1 COL5A2 COL6A1 COL6A2 COL6A3 COL8A1 COL8A2 COLEC10 COPG1 COPS3 CORO1C CORO2B CORO6 COXFA4 COXFA4L3 CPE CPEB2 CPEB4 CPLX1 CPM CPN1 CPNE1 CPNE8 CPQ CPT1A CRBN CREBRF CREG1 CREG2 CREM CRHR2 CRIM1 CRISPLD2 CROT CRTAC1 CRTAP CRYL1 CRYZ CRYZL1 CS CSF1R CSGALNACT1 CSGALNACT2 CSRP2 CSTA CSTB CTBS CTDSPL2 CTH CTHRC1 CTNNAL1 CTNNB1 CTNNBL1 CTNND2 CTSA CTSB CTSK CTSZ CUZD1 CYB5R2 CYBRD1 CYFIP2 CYP1B1 CYP26C1 CYTIP DAAM2 DAB2 DAPK1 DAW1 DBN1 DCAF1 DCLK1 DCLK2 DCLRE1A DCSTAMP DCTN1 DCX DDAH1 DDHD1 DDIT4 DDOST DDX27 DECR2 DENND3 DENND4A DENND4C DEPDC5 DEPTOR DESI1 DGKB DGKD DHRS3 DHRS7 DHRSX DIO2 DIP2C DIPK1B DIPK2A DLG1 DLGAP1 DLK1 DLL1 DLX5 DMAP1 DMD DNAJA2 DNAJA4 DNAJB9 DNAJC12 DNER DNMT1 DNPEP DOP1A DOP1B DPAGT1 DPP4 DPP7 DPT DPYSL2 DPYSL3 DRAM2 DRAXIN DRG2 DSEL DST DTL DTX3L DVL3 DYNC1H1 DYNC1I1 DYNLL1 DYNLL2 E2F5 E2F7 E2F8 EBF3 EBP ECE2 EDA EDC4 EDEM2 EDN1 EDN2 EEF1A1 EEF1A2 EEF1B2 EEF2 EEIG1 EEPD1 EFCAB14 EFCAB5 EFHD1 EGFLAM EGFR EGLN3 EGR1 EGR2 EHD3 EHD4 EHMT1 EIF1AY EIF2A EIF2B3 EIF3E EIF3H EIF4A3 EIF5 EIF5B ELAPOR1 ELAPOR2 ELF3 ELFN1 ELFN2 ELK3 ELL ELOVL7 EMILIN2 EMILIN3 EML4 EMP1 ENDOD1 ENO1 ENO2 ENPP3 ENPP6 ENTPD2 ENTREP1 ENTREP2 EOGT EPAS1 EPB41 EPB41L1 EPB41L5 EPHA2 EPHA3 EPHA6 EPHA8 EPHB6 ERBB2 ERCC6L ERG ERGIC3 ERI1 ERO1A ESAM ESD ESPL1 ESRRB ESYT2 ETV3 ETV5 ETV6 EVA1B EVC EXO1 EXOC1 F13A1 FABP3 FABP5 FABP7 FAH FAM110C FAM135A FAM13A FAM13B FAM149A FAM180A FAM53A FAM91A1 FANCA FANCC FANCD2 FARSB FASN FAT1 FAT3 FAXC FBLN1 FBLN5 FBN1 FBN2 FBXL3 FBXO15 FBXO21 FBXO32 FBXO42 FCHSD1 FDFT1 FEN1 FER1L6 FERMT1 FERMT2 FEZ1 FGD5 FGD6 FGF14 FGF9 FGFR1 FGFR3 FGL2 FHDC1 FHIP1A FHIP1B FHL1 FHL2 FHL3 FIBIN FILIP1 FKBP15 FKBP5 FLNB FLT4 FLVCR2 FMO3 FN1 FNDC1 FNDC3A FNDC3B FNIP1 FOLH1 FOS FOXN2 FOXO3 FOXP1 FOXP4 FPGT FRA10AC1 FRMPD4 FRY FSCN1 FTH1 FUCA1 FUCA2 FUS FUT8 FXR1 FYCO1 FZD1 FZD3 FZD4 FZD5 G0S2 GABBR2 GABRG1 GADD45A GADD45G GAL3ST1 GALC GALNT1 GALNT14 GALNT15 GALNT16 GAMT GAPVD1 GAS2 GAS6 GASK1A GATA2 GBE1 GCGR GCHFR GCLC GCM1 GCNT4 GCSH GDI2 GEM GFOD1 GFPT1 GFPT2 GFRA1 GFRA2 GGT5 GHSR GID8 GIGYF2 GINS1 GINS2 GJB1 GJC1 GJC2 GK5 GLCCI1 GLI2 GLIPR2 GLIS3 GLO1 GLRX GLRX2 GLT1D1 GLT8D2 GLUL GMPR GNAL GNB1L GNE GNG10 GNPDA2 GNS GOT2 GPC1 GPC4 GPC5 GPC6 GPD1L GPM6B GPN3 GPNMB GPR137B GPR137C GPR158 GPRC5B GPS1 GPT2 GPX3 GRAMD1B GRAMD1C GRHL1 GRHL2 GRIA1 GRIA4 GRM3 GUK1 GYPC H2AC19 H4C1 HAO1 HARBI1 HBP1 HCN3 HDAC8 HDAC9 HDC HEBP1 HECW1 HELLS HEPH HERC1 HEXA HEY1 HEY2 HIC1 HIC2 HIF1A HIP1 HMCN1 HMGA2 HNMT HNRNPA2B1 HNRNPA3 HNRNPD HNRNPM HOOK1 HOXC8 HOXC9 HOXD8 HPCAL1 HPGD HPGDS HPS3 HSD17B7 HSF5 HSP90AB1 HSPA12A HTR1A HTR2B HTR7 HTRA1 HYAL1 HYCC1 HYDIN HYOU1 IARS1 ID2 ID4 IDH1 IDH3A IDH3B IDH3G IDUA IFITM3 IFT20 IFT43 IGDCC3 IGF1 IGF2BP1 IGFALS IGSF10 IKBKE IL11RA IL13RA2 IL16 IL17D IL17RA IL20RA IL21R IL31RA IL6 ILF2 ILF3 ILRUN IMP4 IMPA2 IMPG2 INF2 INHBA INPP4B INPP5A INPPL1 INSC INSIG1 INTS6 IP6K3 IPO9 IQSEC3 IRAG1 ISM1 ITGA11 ITGA2 ITGA3 ITGA8 ITGAV ITIH2 ITIH5 ITK ITM2A JAG1 JAG2 JCAD JKAMP JPT1 JUP KANK1 KARS1 KAT14 KCNAB1 KCNE4 KCNG1 KCNJ12 KCNJ15 KCNJ3 KCNK15 KCNK5 KCNQ2 KCNQ5 KCTD10 KCTD12 KCTD20 KDELR3 KDM3B KHDRBS1 KHDRBS2 KIAA0232 KIAA0586 KICS2 KIF15 KIF1A KIF1B KIF21A KIF23 KIF26A KIF5C KLF4 KLF9 KLHDC3 KLHDC8A KLHL21 KLHL27 KLHL29 KLHL35 KLHL41 KLHL42 KNG1 KNTC1 KPNA2 KPNB1 KRT19 KYAT3 L3HYPDH LACTB2 LAMA2 LAMB2 LAMP1 LASP1 LBH LCLAT1 LDB2 LDHB LDLRAD3 LEFTY2 LEPROT LGALS1 LGALS2 LGALS8 LGMN LGR5 LHFPL5 LHFPL6 LIF LIG4 LINGO1 LMCD1 LMNB1 LMNB2 LMO7 LMOD1 LMTK1 LONP2 LONRF2 LPP LRBA LRCH2 LRP2 LRP3 LRP4 LRP8 LRRC15 LRRC17 LRRC2 LRRC28 LRRC32 LRRC75A LRRN4 LRRTM4 LSAMP LUZP2 LVRN LY86 LYN LYSMD2 LYST LZIC LZTS1 MACF1 MAD2L2 MAFG MAGI1 MAL MAML3 MAP1LC3C MAP2K6 MAP3K8 MAP4K4 MAPK8IP3 MAPRE2 MARCKSL1 MARF1 MAST4 MB MBD3 MBLAC2 MBNL2 MCAM MCC MCF2 MCF2L2 MCM10 MCM2 MCM3 MCM5 MCM6 MCM9 MCOLN3 MCTP2 MCUB MDFIC MDH2 MDK MECR MED12L MED20 MELK MEMO1 MEOX2 MEP1A MERTK METTL22 METTL6 MFAP2 MFAP3L MFAP5 MFSD1 MGAT3 MGLL MGME1 MGMT MGP MGST1 MIB1 MICAL2 MICALL2 MID1 MID1IP1 MID2 MINDY4 MKNK2 MKRN2 MLF2 MLLT6 MLXIPL MMP11 MMP23B MMP27 MMS19 MND1 MOCOS MOCS2 MOGAT1 MON2 MPHOSPH6 MPPED1 MPRIP MRPL39 MRPS26 MRPS7 MRRF MRTFA MSC MSMO1 MSN MSRB1 MST1 MST1R MT-CO2 MT-CYB MT-ND4 MT-ND4L MT-ND5 MTA3 MTFR1L MTHFR MTMR2 MTSS2 MXRA5 MYB MYBPC3 MYCBP2 MYCBPAP MYH10 MYH15 MYH9 MYL10 MYL4 MYL6 MYL9 MYLK MYO18A MYO1B MYO5C MYO6 MYO9B MYOC MYOD1 MYOM1 MYOM3 MYPN NABP1 NALCN NAMPT NANOS1 NARF NAV3 NBEAL1 NCAPG NCAPG2 NCEH1 NCKAP1L NCMAP NCOR2 NDE1 NDP NDUFS7 NELL2 NEMP2 NEO1 NEU3 NEURL1 NEURL1B NF1 NFASC NFATC1 NFATC2 NFATC3 NFE2L1 NFKB1 NFKBIA NFKBIZ NGEF NGF NHERF1 NHS NHSL1 NHSL2 NICOL1 NID2 NIN NINJ1 NIPAL4 NISCH NIT1 NKD1 NKIRAS1 NKX3-2 NLGN3 NLN NMB NME4 NMRAL1 NMRK1 NMT1 NMT2 NOAZFP NOD1 NOS2 NOTCH1 NOX1 NOX3 NOX4 NPLOC4 NPM1 NPM3 NPNT NPRL3 NQO1 NR1D2 NR2F2 NR3C2 NR4A2 NR4A3 NR6A1 NRCAM NRDE2 NRIP1 NRSN1 NRTN NRXN1 NSA2 NSMAF NT5DC1 NT5DC2 NTAN1 NTF3 NTN4 NTRK2 NTRK3 NTSR1 NUAK1 NUAK2 NUMA1 NUMB NUP37 NUP85 NUP93 OAF OARD1 OAZ1 OCA2 OGN OGT OIT3 OLFM3 OPHN1 OPTN ORC1 OSBPL11 OSBPL3 OSBPL6 OSER1 OSGIN1 OSTN OTUD1 OXTR P2RX4 P4HA1 P4HA2 PABPC1 PAIP1 PALB2 PALD1 PALM PALM2AKAP2 PAMR1 PAPLN PAPSS2 PAQR8 PARD6B PARN PARP16 PARP9 PARPBP PARVA PARVB PASK PAWR PBX3 PCBD1 PCCB PCDH9 PCSK6 PDCD7 PDCL PDCL3 PDE1A PDE1C PDE3B PDGFA PDGFRA PDGFRB PDK1 PDK4 PDLIM1 PDLIM5 PDLIM7 PDXK PDZRN3 PEAK1 PEAR1 PEBP1 PELI1 PELI2 PER2 PER3 PEX13 PFKFB4 PGAM1 PGLS PGR PHACTR2 PHACTR4 PHAF1 PHETA2 PHF14 PHF19 PHF20 PHF20L1 PHKG1 PHLDA2 PHLDB1 PHYKPL PI4KA PI4KB PIGC PIGG PIGK PIK3C2A PIK3R6 PIM1 PINK1 PKIA PKN3 PKP2 PLA2G15 PLA2G4A PLA2G4F PLA2G7 PLA2R1 PLAC9 PLBD2 PLCB1 PLCB4 PLCL2 PLCXD3 PLEKHA2 PLEKHA7 PLEKHB2 PLEKHM3 PLEKHO1 PLIN2 PLK2 PLPP1 PLPP3 PLXNA2 PLXNA4 PLXNB1 PMEL PMEPA1 POC1A POC1B POGLUT1 POLA1 POLE2 POLK POLR3B PPARD PPARG PPAT PPEF1 PPFIA1 PPFIA2 PPFIBP2 PPHLN1 PPIC PPIH PPL PPM1A PPM1E PPP1R12A PPP1R13B PPP1R17 PPP1R21 PPP1R27 PPP1R3B PPP2CA PPP2R2B PPP2R3A PPP3CA PPP4R4 PRCP PRDM2 PRDX3 PRELP PRIM2 PRIMA1 PRKAA2 PRKAB2 PRKACB PRKAG2 PRKAR1B PRKCD PRKCQ PRKDC PRLH PRLR PRMT3 PRNP PROX1 PRPH2 PRPSAP1 PRR5 PRRX2 PRSS23 PRTG PRUNE2 PSD3 PSMA7 PSMC3IP PSMC6 PSMD1 PSMD3 PSME3 PSPC1 PTAFR PTCH1 PTDSS1 PTDSS2 PTGDR PTGDS PTGER2 PTGER3 PTGES3 PTGS1 PTGS2 PTHLH PTK2 PTK7 PTN PTPN14 PTPN21 PTPN3 PTPN5 PTPRA PTPRC PTPRD PTPRF PTPRJ PTPRK PTPRN2 PTPRQ PTPRS PTX3 PUM2 PXDC1 PXDN PXN QDPR QRFPR QRICH1 RAB29 RAB30 RAB32 RAB43 RAB44 RAB7A RAB9B RABGGTB RACK1 RAD18 RAD50 RAD51D RAF1 RAI14 RALY RAMP1 RAP1GDS1 RAP2A RARA RARB RASAL2 RASGRF2 RASGRP3 RASL11B RASSF9 RBFOX2 RBL1 RBM5 RBPJ RCAN1 RCC2 RECQL REL RELL2 REM1 RERGL RET RETSAT REV3L RFFL RFLNB RGS14 RGS2 RGS20 RGS4 RGS5 RHBG RHCE RHOB RHOBTB2 RHOBTB3 RHOQ RIC1 RIF1 RIMS2 RIN3 RIOX2 RNASEH2B RND2 RND3 RNF111 RNF13 RNF180 RNF19A RNF212 ROBO2 ROCK2 ROR1 ROR2 RORB RPA3 RPL13 RPL14 RPL15 RPL22L1 RPL24 RPL26 RPL3 RPL31 RPL32 RPL34 RPL37 RPL4 RPL5 RPL7 RPL7A RPL8 RPN1 RPN2 RPS15 RPS15A RPS16 RPS21 RPS24 RPS27 RPS6 RPS6KA2 RPS7 RPS8 RPSA RRAD RRAS2 RRM1 RRM2 RSPO4 RSU1 RTN1 RTN4 RUBCNL RUNDC3A RUNX1 RUNX1T1 RUSC2 RXRG RYR2 S100A10 S100A11 SALL1 SALL4 SAMD11 SAP130 SAR1B SARDH SARM1 SASH1 SAT1 SAXO1 SBDS SBF2 SBNO2 SCARA5 SCCPDH SCD5 SCG2 SCIN SCLY SCN2A SCN4B SCN5A SCN9A SCPEP1 SDC1 SDCBP SDHB SDK1 SDK2 SEC14L1 SELENOP SEMA3A SEMA3B SEMA3D SEMA6A SEMA6D SENP6 SERINC5 SERPINB2 SERPINE2 SERPINF1 SERPING1 SESN1 SETBP1 SFMBT2 SFN SFPQ SFSWAP SFT2D1 SFXN1 SGCD SGCE SGK1 SGMS1 SH2D3C SH3BP4 SH3BP5 SH3GL3 SH3KBP1 SH3PXD2A SH3PXD2B SHISA4 SHISAL1 SHMT1 SHOX SHROOM2 SIDT1 SIM2 SIPA1L2 SIX4 SKI SLA SLBP SLC10A4 SLC12A4 SLC12A7 SLC13A4 SLC16A3 SLC16A6 SLC16A7 SLC1A2 SLC22A16 SLC22A3 SLC24A2 SLC24A3 SLC25A12 SLC25A17 SLC25A25 SLC25A29 SLC25A43 SLC25A46 SLC25A47 SLC2A12 SLC2A6 SLC35H1 SLC36A4 SLC37A2 SLC38A12 SLC38A2 SLC38A3 SLC38A4 SLC38A6 SLC39A1 SLC39A8 SLC3A1 SLC41A2 SLC44A3 SLC45A3 SLC45A4 SLC46A2 SLC48A1 SLC49A3 SLC4A10 SLC4A11 SLC4A7 SLC5A6 SLC60A1 SLC66A1 SLC6A14 SLC6A17 SLC6A6 SLC6A7 SLC7A11 SLC8A1 SLC8A3 SLC8B1 SLC9A1 SLC9A3 SLC9A7 SLC9A8 SLC9A9 SLCO1C1 SLCO2B1 SLCO5A1 SLIT2 SLIT3 SLITRK2 SLMAP SLN SLX4 SMAD3 SMAD4 SMAD9 SMARCA2 SMARCA5 SMARCC1 SMARCD3 SMC2 SMC4 SMC5 SMG1 SMIM15 SMIM18 SMIM5 SMOC1 SMOC2 SMOX SMPD1 SMURF2 SNRPC SNRPF SNRPG SNTB1 SNX10 SNX16 SNX8 SNX9 SOAT1 SOD1 SOD3 SORCS2 SOWAHC SOX18 SOX4 SP1 SPAG9 SPAST SPATA4 SPEN SPG11 SPINT1 SPIRE2 SPON2 SPRED2 SPRY2 SPRY4 SPSB4 SPTAN1 SPTB SPTLC3 SPTSSB SQSTM1 SRBD1 SRD5A3 SRF SRGAP3 SRP9 SRPK2 SRPX SRSF3 SSBP3 SSH2 SSPN SSU72 ST13 ST14 ST3GAL1 ST3GAL5 ST6GAL1 ST6GAL2 ST8SIA2 ST8SIA5 ST8SIA6 STAC STARD3NL STARD4 STARD5 STARD8 STAT5B STAT6 STC2 STEAP4 STEEP1 STIM1 STK32C STK4 STOM STON2 STOX2 STRADA STRBP SULT1E1 SURF1 SURF4 SUSD1 SVIL SYBU SYDE2 SYNPO2L SYNRG SYT11 SYT13 TAB2 TADA1 TADA2A TAF15 TAGLN TAP1 TAPT1 TAT TBC1D1 TBC1D15 TBC1D2 TBC1D4 TBX18 TBX2 TBXA2R TBXT TCEA2 TCEA3 TCF3 TCIM TCIRG1 TDP2 TDRD3 TDRD7 TEAD4 TEC TEF TENM2 TENT5B TENT5C TERF2IP TERT TET2 TET3 TFPI TFPI2 TFRC TGFB1 TGFB3 TGFBI TGFBR3 TGM2 TGM4 THADA THAP9 THBD THBS2 THRB THSD7A THSD7B TIAM1 TIMP3 TINAGL1 TIPARP TK1 TKT TLCD1 TLL1 TLR3 TLR7 TM4SF18 TM7SF3 TMC1 TMEM100 TMEM108 TMEM11 TMEM116 TMEM123 TMEM131 TMEM132E TMEM167A TMEM17 TMEM196 TMEM200A TMEM200C TMEM201 TMEM229B TMEM242 TMEM254 TMEM255A TMEM26 TMEM50B TMEM53 TMEM63B TMEM70 TMEM94 TMTC2 TNC TNFAIP3 TNFAIP6 TNFRSF11B TNFRSF21 TNFSF10 TNIK TNIP1 TNNI1 TNNT3 TNRC6A TNS3 TOM1L1 TOP2A TOR3A TP53I11 TPBG TPCN1 TPM1 TPM2 TPM3 TPM4 TPRA1 TPST1 TRABD2A TRAF7 TRERF1 TRHDE TRIL TRIM24 TRIM9 TRIP11 TRIP13 TRMT9B TRNT1 TRPC1 TRPM6 TSC22D1 TSN TSPAN15 TSPAN2 TSPAN4 TSPAN5 TTC3 TTLL1 TTYH3 TUBA1A TUBA1C TUBGCP6 TUT7 TVP23A TXK TXNRD1 TYMS U2SURP UAP1 UBASH3A UBB UBE2D1 UBE2D3 UBE2F UBE2S UBE3B UBL3 UBTD2 UBXN2B UBXN4 UCHL3 UGP2 UHMK1 UHRF1 ULK1 UNC45B UNC5C UQCRC1 UQCRC2 USB1 USP1 USP19 USP25 USP28 USP40 USP6NL UST UTRN VAT1L VAV3 VCAN VCL VDAC2 VGLL3 VIM VIP VMP1 VPS13A VPS35L VPS37B VPS54 VSIR VSNL1 VSTM2B VSTM4 VTN VWA5B2 WAPL WASF3 WBP2 WDR1 WFDC1 WHAMM WIPI1 WWC2 WWC3 WWP1 XPO6 XPO7 YBX1 YPEL2 YPEL5 YTHDF2 ZBTB16 ZBTB26 ZBTB34 ZC3H12C ZC3H7B ZER1 ZFAND5 ZFAND6 ZFHX3 ZFP36L2 ZFPM1 ZFYVE19 ZHX1 ZMYM4 ZNF207 ZNF236 ZNF326 ZNF385D ZNF395 ZNF462 ZNF593 ZNFX1 ZPLD1

Column: 12864_2019_6116_MOESM2_ESM.xlsx-AbPre_VS_AbAd-gene_name
Caption: we examined the expression level of genes in preadipocytes and adipocytes. A total of **2**  Additional file 2: Table S2. DEMs among four groups
Genes (1954): AAAS AACS AADAT ABCB11 ABCC4 ABCC5 ABCC6 ABCC9 ABCE1 ABCF2 ABCG2 ABHD12 ABHD3 ABI2 ABI3BP ABLIM1 ABRAXAS1 ABTB1 ACACB ACAD8 ACAT2 ACBD7 ACE ACER3 ACKR3 ACKR4 ACLY ACOD1 ACOT13 ACOX2 ACP5 ACSBG2 ACSF2 ACSL5 ACSS2 ACTB ACTC1 ACTG1 ACTG2 ACTN1 ACTN4 ACTR2 ACTR3 ACVR1 ACVR1C ACVR2B ADA ADA2 ADAM9 ADAMTS15 ADAMTS17 ADAMTS19 ADAMTS2 ADAMTS20 ADAMTS3 ADAMTS9 ADAMTSL2 ADAP2 ADARB1 ADCY7 ADGRD2 ADGRG2 ADGRG6 ADGRL2 ADGRL4 ADORA2B ADPRH ADRA1B ADRM1 ADSS2 ADTRP AFDN AGRN AGTR1 AHCY AHCYL1 AIMP2 AKAP6 AKR1D1 ALAS1 ALCAM ALDH1L2 ALDOC ALG12 ALG6 ALOX5AP ALPK3 ALS2CL ALYREF AMER3 AMFR ANAPC5 ANGPT1 ANGPTL1 ANK3 ANKRD1 ANKRD10 ANKRD12 ANKS1B ANKS3 ANP32B ANTXR1 AOAH AP1B1 AP1S2 AP2M1 AP3M2 AP4S1 APBB1IP APCDD1L APOA1 APOA5 APOD APP APPL2 AQP3 AQP9 ARAP3 ARG2 ARHGAP15 ARHGAP20 ARHGAP29 ARHGAP45 ARHGEF11 ARHGEF6 ARMH3 ARPC1A ARPC5 ARRDC2 ASAH1 ASAP2 ASB9 ASCC1 ASIC1 ASPG ASPM ASPN ATAD1 ATAD2 ATG2B ATIC ATL1 ATOSA ATP11A ATP13A3 ATP2A2 ATP2B2 ATP5F1B ATP5MC3 ATP5MF ATP6V0B ATP6V0D2 ATP6V1C2 ATP6V1D ATRN ATRNL1 AURKA AUTS2 B3GNT5 B3GNT9 B4GALNT4 B4GALT6 BACE1 BAIAP2L1 BANK1 BARD1 BBS2 BBS4 BCKDHB BCL2 BCO1 BCORL1 BDH1 BDKRB1 BDKRB2 BEAN1 BICRAL BIRC5 BLK BLM BLMH BLNK BMF BNC1 BNIP3 BOC BRD1 BSG BTK BUB1 BUB1B BUB3 BZW2 C12orf57 C12orf75 C1D C1QA C1QB C1QBP C1QC C1QL1 C1QTNF12 C1S C3 C3AR1 C6 C6orf62 C6orf89 C7 CA2 CA4 CA9 CACNA1C CACNA1E CACNA1G CACNA1S CACNA2D1 CACNA2D2 CACNG7 CADM1 CALCR CAMK4 CAP2 CAPN14 CAPN3 CAPN6 CAPZA1 CAPZB CARD11 CARMIL1 CASQ2 CASS4 CASZ1 CAVIN4 CBFB CBL CBX5 CCDC102B CCDC170 CCDC32 CCDC77 CCDC85A CCL4 CCL5 CCN1 CCN4 CCNA2 CCNB2 CCND3 CCNE2 CCNF CCNG1 CCNL2 CCR5 CCR7 CCT2 CCT5 CCT7 CCT8 CD180 CD247 CD274 CD38 CD3E CD47 CD74 CD83 CD93 CDC20 CDC45 CDC7 CDCA3 CDCA7 CDH1 CDH15 CDH2 CDH20 CDH4 CDK1 CDK15 CDK2 CDK5RAP2 CDKL2 CDKL5 CDKN1A CDKN1B CDKN2A CDKN3 CDON CDS1 CDT1 CEBPB CELSR1 CENPA CENPF CENPH CENPI CENPK CENPL CENPM CENPN CENPO CENPP CENPT CENPW CEP112 CEP135 CEP192 CEP55 CEP78 CEP85L CERS3 CFAP300 CFAP47 CHAD CHAF1A CHAF1B CHCHD10 CHCHD7 CHD5 CHEK1 CHGA CHIA CHL1 CHRDL1 CHST15 CHST9 CHTF18 CHTF8 CIAPIN1 CIB1 CIP2A CISD1 CIT CITED2 CKB CKS2 CLCN3 CLCN6 CLCN7 CLEC3A CLIC4 CLIP1 CLIP2 CLSPN CLSTN2 CLSTN3 CLTCL1 CLU CMKLR1 CMPK1 CNBP CNKSR3 CNN3 CNNM2 CNOT9 CNR1 CNTN1 COBL COBLL1 COCH COG1 COL10A1 COL15A1 COL20A1 COL21A1 COL23A1 COL27A1 COL4A1 COL4A2 COL9A2 COLEC11 COLEC12 COLGALT2 COMT COMTD1 COPS3 COQ9 CORO1C CORO2B COTL1 COXFA4 CP CPAP CPB1 CPD CPN2 CPNE1 CPSF4 CPT1A CPXM1 CPXM2 CREB3L1 CREB5 CREBBP CREBL2 CREBRF CREG1 CRELD2 CREM CRHR2 CRISPLD2 CRNKL1 CRYL1 CS CSF1R CSF3 CSF3R CSRP2 CST7 CSTA CSTB CTDSP1 CTDSPL CTDSPL2 CTHRC1 CTNND2 CTPS1 CTSA CTSC CTSK CTSS CTTNBP2NL CXCL12 CXCL14 CXCL8 CYBB CYCS CYGB CYP1B1 CYP20A1 CYP51A1 CYTH4 DAAM2 DACH1 DACT2 DAPP1 DAZAP1 DBN1 DBX1 DCAKD DCBLD2 DCK DCLK3 DCLRE1A DCN DCSTAMP DCT DCTD DCX DDX18 DDX27 DECR2 DEDD DENND1B DENND4C DEPDC1B DEPTOR DERL2 DERL3 DES DGKD DHCR24 DHCR7 DHODH DHRS7 DHRS9 DHRSX DIAPH3 DIO2 DIP2C DIS3 DKK2 DLG1 DLGAP5 DLST DMC1 DMD DMGDH DMXL1 DNA2 DNAH3 DNAJA2 DNAJC12 DNASE2B DNMT1 DNPEP DOCK2 DPAGT1 DPEP1 DPYD DSCC1 DSEL DST DTL DTNBP1 DUSP4 DUSP6 DUT DYNC2LI1 E2F1 E2F3 E2F7 E2F8 EAF2 EBF2 ECE2 ECM2 EDEM2 EEA1 EED EEF1A1 EEF2 EFHD2 EFNA5 EGFL6 EGR1 EHMT1 EI24 EIF1AY EIF4E2 EIF5 ELF3 ELMO1 ELOVL5 EMP2 ENC1 ENDOU ENG ENO1 ENPP3 ENPP4 ENPP6 ENTPD2 ENTPD5 ENTPD6 EOGT EPAS1 EPB41 EPB41L1 EPB41L3 EPB41L4A EPCAM EPHA1 EPN3 ERCC6L ERG ERH ESAM ESPL1 ESYT2 ETNK2 EVL EXO1 EXOG EXT2 EYA4 EZH1 EZH2 EZR F10 F13A1 F5 F7 F8 FAAP24 FABP5 FAF1 FAM107A FAM110C FAM131B FAM13A FAM13B FAM180A FAM3D FAM43A FAM78A FANCA FANCB FANCC FANCD2 FANCF FANCL FAP FARP1 FARSA FARSB FASN FAT2 FBLN1 FBLN5 FBLN7 FBN2 FBP1 FBXL3 FBXO30 FBXO32 FBXO39 FBXW4 FBXW8 FDFT1 FEN1 FERMT2 FES FGD3 FGFR1 FGG FGL1 FHDC1 FHL2 FHL5 FILIP1 FILIP1L FKBP15 FKBP5 FLAD1 FLNB FLT1 FMN1 FMN2 FMO3 FMOD FN1 FNBP1 FNDC1 FNDC5 FNIP1 FNIP2 FOS FOSL2 FOXN3 FOXO3 FOXO4 FOXP1 FOXP4 FRAS1 FREM1 FREM2 FRRS1 FRZB FSCN1 FUBP1 FUCA2 FYB1 FYCO1 FZD1 FZD5 FZD8 FZD9 G0S2 G3BP1 GABBR2 GABRA2 GALNT17 GALNT3 GALNT6 GAPDH GARRE1 GART GAS2L3 GAS6 GAS7 GATA5 GATM GBA2 GCG GCGR GCH1 GCHFR GCNT1 GCNT2 GCNT7 GEM GEMIN6 GFOD1 GFPT1 GGT5 GGT7 GHITM GIGYF2 GINS1 GINS2 GJB1 GLI3 GLIPR2 GLP2R GLRX GLT8D2 GMIP GMPR GNAL GNB1L GNB3 GNG4 GOLGA4 GOLT1B GORASP2 GOT2 GPAT2 GPC5 GPI GPM6B GPN3 GPNMB GPR132 GPR137C GPR142 GPR146 GPR157 GPR158 GPR34 GPR61 GPR65 GPRC5B GPX3 GRAMD1B GRHL2 GRIA3 GRIA4 GRID1 GRIN2A GRIN2C GRIN3B GRM3 GSG1L2 GTF2H5 GTPBP1 GTSE1 GUSB GYS2 H1-10 H2AC19 H2AJ H3C13 H4C8 HAPLN3 HAS2 HAS3 HAT1 HAUS1 HAUS6 HBP1 HCLS1 HCN3 HDC HDLBP HECW2 HELLS HEPH HEPHL1 HEXA HEY2 HIBADH HIF1A HIVEP3 HKDC1 HMBOX1 HMGB1 HMGB2 HMGB3 HMGCR HMGN2 HMMR HMOX2 HNMT HNRNPA2B1 HNRNPA3 HNRNPH1 HNRNPH3 HNRNPK HOMER1 HPF1 HPX HRH4 HS6ST2 HSD17B7 HSP90AB1 HSPA8 HSPD1 HSPH1 HTR2A HYDIN HYLS1 HYOU1 ICA1 ID2 IDH3G IFI30 IGF2BP2 IGFBP4 IGSF6 IKZF1 IKZF2 IL11RA IL13RA1 IL17RA IL2RG IL31RA IL33R IL6 ILDR2 ILF3 IMMT INF2 INHBA INKA2 INPP4B INPP5D INPP5K INSIG1 INSR IRF5 ITFG1 ITGA11 ITGA2 ITGA9 ITGB2 ITGB3BP ITGB4 ITGBL1 ITIH5 ITPA JAG1 JCAD JCHAIN JKAMP JPT1 JUP KANSL1 KCNA1 KCNA2 KCNA3 KCNA4 KCNE3 KCNJ8 KCNK13 KCNK16 KCNK17 KCNK2 KCNK5 KCNQ4 KCNQ5 KCTD20 KDM1B KDR KHDRBS1 KIAA0408 KIF11 KIF14 KIF15 KIF18A KIF18B KIF20A KIF21A KIF23 KIF24 KIF2C KIF6 KIFC1 KIT KITLG KLF12 KLF15 KLF7 KLHDC2 KLHDC3 KLHL14 KLHL31 KLHL38 KNTC1 KPNA2 KPNB1 KREMEN1 KRT18 KRT19 KYAT3 LAMA1 LAMA2 LAMA4 LAMB1 LAMB2 LAMP1 LANCL1 LAP3 LAPTM5 LASP1 LBH LBR LCAT LCK LCP1 LCP2 LDHB LDLRAD4 LGI3 LGR5 LHFPL6 LHX8 LIFR LIMD2 LIPG LIPI LITAF LMAN1 LMBR1 LMNB1 LMNB2 LMO2 LMO7 LMTK1 LPAR1 LPAR2 LPCAT3 LRCH1 LRG1 LRIG3 LRP1B LRP2 LRP3 LRP4 LRP8 LRRC14 LRRC3B LRRC40 LRRC4C LRRC71 LRRC8A LRRN4 LSS LTA4H LTBP2 LUZP2 LY86 LY96 LYN LYST LYZ LZIC MAB21L1 MACF1 MAD2L1 MAD2L1BP MAF MAMDC2 MAML2 MAN1A1 MAOA MAOB MAP3K4 MAP3K8 MAP4K4 MAP4K5 MAPK8IP3 MARCO MARF1 MAST2 MAST4 MAT1A MATK MATN3 MBD3 MBNL2 MBTD1 MBTPS1 MCC MCF2L MCF2L2 MCM10 MCM2 MCM3 MCM5 MCM6 MCM9 MCOLN2 MCRS1 MCTP1 MDH1 MDH2 MED13L MED20 MEF2D MEGF10 MELK MEMO1 MERTK MET MFGE8 MFNG MFSD2A MGAT4A MGLL MGME1 MGST1 MGST2 MICAL1 MICALL1 MID1 MIS12 MIS18A MITF MKNK2 MKX MLANA MLEC MLKL MLLT3 MLXIPL MMD2 MME MMP11 MMP15 MMP16 MMP2 MMP7 MMRN1 MMS22L MND1 MOXD1 MPEG1 MPI MPP1 MPP4 MPZL2 MRPL12 MRPS25 MRPS7 MSH2 MSMB MSMO1 MT-ND6 MTA3 MTBP MTFR1L MTFR2 MTHFD1 MTMR11 MTMR2 MTPN MVD MVK MXD3 MXRA5 MXRA8 MYB MYBL1 MYBL2 MYCBP2 MYD88 MYH10 MYH13 MYL4 MYL6 MYLK MYLK3 MYO16 MYO1B MYO1C MYO1D MYO1F MYO1G MYO1H MYO5C MYO9A MYOC MYOCD MYOD1 MYOG MYOM3 MYRF NAA40 NAAA NALCN NAP1L1 NAPEPLD NARF NAT10 NAXD NBEAL1 NCALD NCAM1 NCAM2 NCAPD2 NCAPG NCAPG2 NCF1 NCF2 NCF4 NCKAP1L NDC1 NDC80 NDE1 NEDD4 NEGR1 NEIL3 NEK2 NEMP2 NEO1 NFASC NFATC1 NFATC3 NFIL3 NGF NHERF1 NHSL2 NIBAN1 NID1 NID2 NIP7 NIPSNAP2 NKX3-2 NLGN3 NME4 NME7 NMRAL1 NMRK2 NMT1 NNT NOC4L NOCT NOLC1 NOP58 NOX4 NPM3 NPNT NPR2 NPR3 NPY NR1D2 NR3C2 NRIP1 NRN1 NRP2 NRXN1 NSDHL NSMAF NSMCE2 NT5DC1 NTAN1 NTM NTMT1 NTN1 NTRK2 NTRK3 NTSR1 NUDT16L1 NUDT7 NUF2 NUGGC NUP37 NUP43 NUSAP1 OBSCN OCA2 OCIAD1 ODC1 OGT OLFM1 OLFML2B ONECUT1 OPHN1 ORAI2 ORC1 ORC3 ORC5 OSBP2 OSBPL11 OSBPL6 OSGIN1 OSTN OTOA OXNAD1 P2RX6 P2RY12 P2RY13 P2RY14 P2RY2 P2RY4 P2RY6 P3H2 P3H4 P4HA1 PABPC1 PACS2 PAICS PAIP1 PAK1 PALD1 PAMR1 PAN3 PANK3 PANX2 PAPLN PAPSS2 PAQR8 PARP16 PARPBP PASK PATL2 PBK PCBD1 PCCB PCDH12 PCGF3 PCMTD1 PCMTD2 PCNA PDCD1LG2 PDCL3 PDE10A PDE4B PDE4D PDE6B PDGFC PDGFD PDGFRL PDIA5 PDK3 PDK4 PDLIM1 PDLIM3 PDLIM7 PDS5B PDXK PDZRN4 PEBP1 PEMT PER2 PFKFB4 PGAM1 PGM2 PGP PGPEP1 PHACTR1 PHAF1 PHETA2 PHF20L1 PHKB PHKG1 PI15 PI4KA PIEZO2 PIGG PIGS PIGT PIGX PIK3AP1 PIK3CD PIK3R5 PIKFYVE PITPNM3 PITX2 PKD1 PKD2L1 PKIB PKM PKP2 PLA1A PLA2G15 PLAC9 PLAG1 PLAU PLBD2 PLCB2 PLCG2 PLCXD3 PLEK PLEKHB2 PLEKHF1 PLIN2 PLIN5 PLK1 PLK2 PLK4 PLOD2 PLPP1 PLPP4 PLS3 PLSCR5 PLTP PLXDC2 PLXNA1 PLXNA2 PLXNA4 PLXNC1 PLXND1 PMEL PMPCB PNISR PNRC1 POC1A PODN POFUT3 POGLUT3 POLA1 POLB POLE2 POLQ POMC POMGNT1 POSTN PPA1 PPARA PPAT PPDPFL PPEF1 PPFIA1 PPFIBP2 PPIH PPIP5K1 PPM1E PPP1CA PPP1R17 PPP1R3C PPP1R3E PPP1R7 PPP2CA PPP2R2A PRC1 PRDM11 PRDM4 PRDX3 PRDX4 PRELID1 PRIM2 PRKAG2 PRKAR1B PRKCA PRKCB PRKCH PRKD1 PRLH PRNP PRPSAP1 PRR5 PRRX2 PRSS23 PRUNE2 PSD3 PSMA3 PSMA7 PSMB3 PSMB4 PSMC2 PSMC3IP PSMC6 PSMD13 PSMD3 PSTPIP1 PSTPIP2 PTAFR PTGDR PTGER3 PTGS2 PTK2B PTN PTPN21 PTPN22 PTPN3 PTPN5 PTPN6 PTPRA PTPRB PTPRC PTPRD PTPRE PTPRF PTPRJ PTPRQ PTPRZ1 PTTG1IP PTX3 PXDNL PYGL QRICH1 RAB13 RAB17 RAB26 RAB30 RAB31 RAB34 RAB36 RAB37 RAB39A RAB43 RABGGTB RAC2 RACGAP1 RACK1 RAD18 RAD21L1 RAD51 RAD52 RAD54L RALGAPA1 RALGPS1 RALYL RAMAC RAMP2 RAN RANGAP1 RAPGEF2 RAPGEF4 RASA3 RASAL2 RASD1 RASGRP3 RASL11A RASSF2 RASSF3 RASSF6 RBL1 RBM14 RBM24 RBM47 RBM5 RBP5 RCAN1 RCC1 RCL1 RCSD1 RDM1 REEP3 RELN RETREG1 RETSAT REV1 REXO2 RFC2 RFC3 RFC5 RFESD RFFL RGMA RGMB RGS1 RGS11 RGS18 RHBDF1 RHBG RHNO1 RHOA RHOB RHOG RHOJ RIBC2 RIF1 RIMS3 RMI2 RMND5A RND2 RNF150 RNF157 RNFT1 RNGTT ROBO2 ROBO3 ROCK2 ROGDI RPA3 RPL26 RPL27 RPL31 RPL32 RPL34 RPL7A RPL8 RPN2 RPRD2 RPS15 RPS3 RPS4X RPS6KA3 RPS7 RPTOR RRM1 RRM2 RSBN1L RSPO1 RSU1 RTKN2 RTN4 RUNX1T1 RUSC2 RUVBL1 RYR3 S100A11 S100A16 S100A8 SACK1G SALL4 SAMSN1 SAR1B SARM1 SASH1 SASH3 SATB1 SBF2 SBK1 SBNO2 SCARF2 SCD SCD5 SCG5 SCLY SCN1A SCN2A SCN3A SCN4B SCN5A SCN8A SCPEP1 SCUBE1 SCUBE2 SDC1 SDCBP SDF2 SDHB SDK1 SDK2 SEC14L1 SEC61A2 SELENOH SELENOI SELENOP SEMA3A SEMA3B SEMA3C SEMA3E SEMA5A SEMA5B SEMA6D SERPINB1 SERPINB2 SERPINE2 SERPINF1 SERPINI1 SESN1 SETBP1 SFR1 SFRP4 SFT2D1 SFXN1 SGCB SGCZ SGMS1 SGTB SH2D4B SH3BP4 SH3GLB1 SH3PXD2B SH3RF1 SHCBP1 SHE SHH SHKBP1 SHMT1 SHROOM2 SIGMAR1 SIM2 SIPA1L2 SIRAL1 SIRT6 SKA3 SKAP2 SKIC3 SLAIN2 SLBP SLC11A1 SLC13A5 SLC16A14 SLC16A6 SLC17A9 SLC1A2 SLC1A6 SLC22A16 SLC22A3 SLC22A5 SLC25A12 SLC25A17 SLC25A19 SLC25A22 SLC25A39 SLC25A4 SLC26A3 SLC29A1 SLC2A12 SLC2A5 SLC2A6 SLC2A9 SLC30A7 SLC31A1 SLC35B1 SLC35F2 SLC35F3 SLC37A1 SLC37A2 SLC38A2 SLC39A10 SLC40A1 SLC41A1 SLC44A1 SLC45A3 SLC48A1 SLC49A3 SLC4A8 SLC5A7 SLC6A2 SLC6A4 SLC6A6 SLC75A1 SLC7A3 SLC7A4 SLC8A3 SLC9A2 SLC9A9 SLCO2B1 SLCO4A1 SLIT2 SLITRK6 SLMAP SMAP2 SMARCA2 SMARCA5 SMC2 SMC4 SMC5 SMIM18 SMIM5 SMOC1 SMOC2 SMOX SMPD1 SNCB SNRPA1 SNRPB SNRPC SNRPD1 SNRPD2 SNRPF SNTB1 SNTG1 SNU13 SNX20 SNX27 SNX9 SOAT1 SOCS2 SOCS3 SORCS2 SOS2 SOX18 SOX4 SOX5 SOX8 SP1 SP4 SPATA6 SPATA7 SPC25 SPEN SPG7 SPI1 SPIRE2 SPOCK3 SPON1 SPON2 SPRY2 SPSB1 SPTBN1 SPTBN5 SPTSSB SQLE SQSTM1 SREBF1 SRGAP1 SRGAP3 SRGN SRI SRMS SRP68 SRPRB SRPX SRSF3 SRSF7 SSBP2 SSH2 SSPN SSR1 SSR2 SSX2IP ST14 ST3GAL1 ST3GAL5 ST8SIA5 STAG2 STARD4 STARD8 STAT5B STEAP3 STEAP4 STIL STK10 STK17A STK38L STOM STRBP STRIP2 SUN2 SUSD1 SUSD3 SUSD4 SUV39H1 SVEP1 SVIL SYK SYNE2 SYNJ2 SYNPR SYT12 SYT9 TAAR1 TAB2 TACC1 TACC3 TADA1 TAGAP TAL1 TALDO1 TAP1 TAP2 TBC1D1 TBC1D2B TBC1D7 TBC1D8 TBL3 TBX18 TBX20 TBX22 TBXAS1 TCF20 TCIRG1 TCP1 TCP11L2 TDP2 TDRD1 TDRD7 TDRKH TEAD4 TELO2 TENM1 TENM2 TENT5A TENT5C TERF1 TES TFAM TFDP2 TFEC TFPI2 TFRC TGM2 TGM4 THADA THBD THOP1 THSD7A TIAM1 TICRR TIE1 TIGAR TIPARP TJP1 TK1 TKT TLCD3A TLE1 TLR3 TLR4 TLR5 TLR7 TM4SF18 TMC1 TMC3 TMC7 TMCC2 TMED5 TMEM116 TMEM123 TMEM130 TMEM154 TMEM196 TMEM240 TMEM254 TMEM258 TMEM26 TMEM35B TMEM41A TMEM47 TMEM50B TMEM51 TMEM61 TMEM70 TMEM71 TMEM86A TMEM97 TMOD3 TMPRSS4 TNFAIP2 TNFAIP3 TNFAIP6 TNFAIP8 TNFRSF11B TNIP3 TNKS TNNT3 TNPO2 TNRC18 TNRC6A TNS1 TOB1 TOP2A TP53I3 TP53INP1 TPBGL TPCN1 TPM1 TPPP3 TPRA1 TPX2 TRAF7 TRAIP TRAPPC12 TRDMT1 TRH TRIM71 TRIP13 TRMT10C TRNT1 TRPC6 TRPM6 TRPS1 TRPV2 TRUB1 TSC22D1 TSN TSPAN10 TSPAN2 TSPAN8 TTC8 TTK TUB TUBA1A TUBA1B TUBA1C TUBAL3 TUBB TUBB6 TULP4 TVP23A TXNRD1 TXNRD3 TYMS UAP1 UBASH3B UBE2E3 UBE2I UBE2L3 UBE2S UBE2T UBTD2 UCHL3 UFSP2 UGP2 UGT8 UHRF1 ULK1 ULK2 UNC13D UNC5D UPP1 UQCRC2 USB1 USF3 USP1 USP14 USP25 USP31 USP33 USP38 UST UTRN VCAN VCL VDAC2 VDR VEPH1 VGLL3 VIP VPS13D VPS35L VSIR VTCN1 VTN VWA8 VWF WAPL WARS1 WDFY4 WDHD1 WDR47 WDR76 WDR77 WDR86 WDSUB1 WEE1 WFDC1 WIPF3 WIPI1 WNT1 WWC1 WWTR1 XDH XPA XPO6 XRCC3 XRCC5 YBX1 YME1L1 YPEL5 YWHAQ YWHAZ ZBTB16 ZBTB44 ZCCHC14 ZDHHC13 ZDHHC14 ZFAND5 ZFC3H1 ZFHX3 ZFPM2 ZFYVE1 ZFYVE26 ZHX1 ZHX3 ZMIZ1 ZNF236 ZNF367 ZNF385D ZNF395 ZNF687 ZNF704 ZNF827 ZNFX1 ZYX
